Source: Rummagene, which extracts columns of genes from supplementary tables. Genes are given as human symbols even where the study used another organism, and not in the table's order.

Genes (53): ABCE1, ADH1C, ADNP, ALDH6A1, APOC1, APOE, ATP13A3, BAZ1A, BCAR3, CAPRIN1, CBFB, CCT2, CCT6A, CEP55, CHORDC1, COL6A3, CPXM1, CXCL1, CXCL10, ECHDC2, ENC1, EPHB4, ETFDH, FGFR4, FHOD1, GABBR1, GART, INHBA, KAT2A, KLF4, LAMC2, LIMK1, LRRC41, MCM2, MMP14, NOL8, NUCLEOLIN, OSMR, P4HA1, PDP1, PGRMC2, PNO1, PRC1, PRR7, PTGS1, SCNN1B, SLC12A9, SLC20A1, SMS, TCERG1, TGS1, TNFAIP2, TUBB
Column: oncotarget-07-55343-s005.xlsx-Sheet1-Supplementary_Table_5_Canonical_Discriminant_Function_Coefficients

Genes (56): ACOX3, ADH1C, AKR1B10, AKR7A3, ALAD, ALDH2, ALDH6A1, ALDOC, AMT, ANG, BCAR3, BTD, CAPN9, CHGA, CKB, CPA2, CYP4F12, DPT, ECHDC2, EEF1A2, ELL2, ENTPD5, ETFDH, FCGBP, GCNT4, GKN1, GPT, GPX3, GSTA1, HPGD, ID3, KLF4, LIPF, MAL, MAOA, ME1, MPI, NFE2L2, OSGIN1, PGRMC2, PMM1, PMVK, PSCA, PTGS1, RCAN2, RNASE4, SCGB2A1, SCNN1B, SELENBP1, SGSM3, SLC25A4, SLC7A8, SST, TMT1A, UBL3, VSIG2
Column: oncotarget-07-55343-s002.xlsx-Sheet1-Supplementary_Table_2_Informaton_of_change_in_gene_expression_in_gastric_cancers

Genes (219): ABCB8, ABCE1, ACTL6A, ADAM10, ADAM8, ADAMTS2, ADAR, ADAT1, ADNP, AHR, ANLN, ANP32E, APOC1, APOE, ATP13A3, BAZ1A, BCL2A1, BGN, BMP1, BPNT2, BYSL, CAD, CAPRIN1, CBFB, CCT2, CCT6A, CDC25B, CDH11, CDH3, CDK12, CDK6, CDK9, CENPO, CEP55, CHORDC1, CHSY1, CKAP2, CLDN1, CLDN4, COL18A1, COL1A1, COL1A2, COL4A1, COL5A2, COL6A3, COL8A1, CPXM1, CSE1L, CSNK1D, CTSB, CXCL1, CXCL10, DCBLD1, DDX18, DDX21, DHX34, DHX9, DKC1, DPYSL2, DRAM1, DRG2, ECT2, EIF2AK2, ENC1, EPHB4, ESF1, F2R, FERMT1, FGFR4, FHOD1, FPR3, GABBR1, GART, GMPS, GNS, GPATCH4, GPRC5A, GTPBP4, HEATR1, HERPUD2, HSP90AA1, HSPD1, HSPH1, ICAM1, IFIT3, IFITM1, ILF3, INHBA, INTS8, IPO9, ITGA2, KAT2A, KIF11, KPNA2, LAMC2, LBR, LIF, LIMK1, LOX, LRFN4, LRRC32, LRRC41, LY6E, MAD2L1, MCM2, MCM3, MDFI, MED1, MEST, MFAP2, MMP11, MMP14, MMP9, NAT10, NBN, NCBP2, NFE2L3, NID2, NOL6, NOL8, NOLC1, NOP2, NOP56, NOTCH1, NOTCH3, NUCLEOLIN, NUP107, OAS2, ORC2, OSMR, P4HA1, PAK1IP1, PAK2, PANX1, PDGFRB, PDP1, PILRB, PKMYT1, PLAU, PLOD3, PLSCR1, PMEPA1, PNO1, POLD1, POLR1B, PPP1R13L, PPRC1, PRC1, PRPF40A, PRR7, PSMD3, PTPN11, PTPN12, PUS1, PVR, R3HDM1, RAD23A, RAI14, RBM28, RCN1, RELA, RETREG2, RHBDF2, RUNX1, SBNO2, SDS, SERPINE1, SF1, SF3B3, SFRP4, SH2B3, SLAMF8, SLC12A7, SLC12A9, SLC20A1, SLC25A32, SLC39A6, SLC5A6, SLC6A6, SMARCC1, SMC4, SMS, SNX10, SOX4, SOX9, SPARC, SPRY4, SSB, STAT1, STAT2, STEAP1, STK3, SUPT16H, TAF1D, TCERG1, TEAD4, TFAP4, TGS1, THBS2, TIMP1, TMEM63A, TNFAIP2, TNFRSF12A, TOPBP1, TPR, TREM2, TRRAP, TSN, TUBB, UBAP2, UBAP2L, UBFD1, UTP14A, UTP6, VCAN, XAF1, YEATS2, ZNF146, ZNF281
Column: oncotarget-07-55343-s002.xlsx-Sheet1-Unnamed_1

Paper: PMC5342421
